Paper: PMC11445578
Source: Rummagene, which extracts columns of genes from supplementary tables. Genes are given as human symbols even where the study used another organism, and not in the table's order.

Column: 41419_2024_7094_MOESM2_ESM.xlsx-Sheet1-Unnamed_3
Genes (205): CNDP2 HERC4 PYGM VTA1 HBE1 RAB36 RP9 KLF13 ASPM WNT5A IMPA1 TPM2 TRIM5 RGS3 REC8 SPAG9 KIF3A SPAG5 PFDN4 GSTM4 DNA2 EPHB2 ECI2 HEXB ERCC5 ERCC2 COPE SHFL ARL6IP5 PSIP1 CDK2 DERL1 COPG2 KMT5A MICOS13 PPP4C OTUD4 CNOT9 LDHAL6B NUMBL CBL STK25 ESYT2 HBG1 MAZ ATXN10 MON2 EVA1A MUC16 GYS1 STIM2 MYL1 DIP2B POTEJ SBSN POLR2C NOL9 PHF6 TOMM22 AURKA DCUN1D3 BET1 FBXO11 PBRM1 PAX6 LIN7C AHDC1 OGFR EDC4 SCRN1 EPS8 ARL15 AP1M2 DDX55 CDC40 TRIM3 MYO3B ANXA11 SNX1 TMED7 MAP9 THOC6 BRAT1 SH2B3 HRG UBE3A EXOC5 MROH7 MAST2 CLIP2 SELENOH RGS20 RCN2 MPC2 GSK3A IWS1 HBD URGCP EIF1 RBX1 UBAP2 FGF2 CPSF6 NHS GALE CBLB SART3 ABI2 ITIH2 CD109 PCBP3 RDH11 PYGL CNPY2 CDK17 RAB3A ATG3 RAB9A GREM1 HLA-B CTR9 RPTOR KANK1 ELP1 PEX13 GNAI1 PLCD4 SNX17 SULT1C2 RMDN3 COPS7A MSX1 SYNJ2 SEPTIN3 CHMP5 SPCS1 CETN2 RTN3 RBM4 PLIN1 KIF5A RPP40 LONP2 PUSL1 MRPL58 KIF3C NFX1 GAN DKK1 CNN2 PHF5A FMNL1 SNX4 RRP8 GAR1 TAF2 ADRM1 LSM4 POLR1E MINK1 CD63 CHD1L SLC25A6 CEP41 KRIT1 BUB1B COMT SUN1 IFT27 SHC1 RING1 CLINT1 ACACA TIPRL SRR BMP2K BOLA2 KEAP1 ESF1 RBBP7 VAMP3 CUTA DCTN3 IL3RA RRAGA DDX46 CCDC6 STRBP ZNF22 H2AX SMAD4 SRC JUN EGR2 TAOK2 HBG2 EFL1 ASCC2 NUP35 YBEY TSR3 DEGS1 CPSF2 CD9 CAP1

Column: 41419_2024_7094_MOESM2_ESM.xlsx-Sheet1-Unnamed_4
Genes (194): RCC1 PBDC1 RBM25 RCN1 KTN1 NCDN CDC73 TAOK1 RUNX1 RNF14 ANXA4 CPT1C MAST3 BAX TRIR DDX23 FIBP LIMS2 GMIP VPS4A UBA5 PTCD3 C12orf57 ROCK1 MYH4 ARAF SP110 BCL7C PTN LAS1L AAR2 KIF4B RBMS1 AGK MECP2 TPP1 TRIM28 PTGES2 NAF1 POLR3D LAMB1 PCID2 TSPO PON2 KCNH5 RFC3 MYLK3 IDH3A RAP2A MYH8 MRTO4 RDH14 GMPPB STMN1 ENAH CLK4 LIMS1 CEP78 EDIL3 PRR5L PAK1 GSTM1 EPG5 ELP3 DOCK8 PAK3 CUL4B CTSA KRT7 DDX60 GNPNAT1 BRMS1 CLPX NEMF AACS GNA12 KIF14 DTWD2 APOL2 POP4 DHFR SCLY HMOX1 SRPRB NPLOC4 GREM2 MTA3 NUDT21 MOB4 SF3B4 TRIP4 HYOU1 TRIM21 YKT6 RSF1 MCM4 STK4 FUBP1 CUL4A MYH1 DHX40 SRSF5 AHCTF1 SMAD5 NOP10 AGO3 FOSL1 KCTD3 C1R ACAT1 BTRC VAMP7 TIGAR PAN2 VRK3 DIP2A FBXW11 SRP19 WBP11 NEK7 UBE2N POLR1G RIT1 PRRX2 KRT8 CUL9 QPCTL PEA15 GUF1 CPSF7 KTI12 RBM17 PGM1 DIP2C VEZF1 PPP5C TASOR FAT2 THOC1 CHMP6 IKBKB RASA2 HPCA SNRPA ATP5F1E AGO1 PLCD1 LRCH4 AP1G1 SECISBP2L HSDL2 ECT2 UNC5D CSRP3 MYEF2 LSM8 ALDH18A1 MX2 TUT7 BLMH DOK1 ACSL1 MTA1 TRIB1 UGDH FDPS STK3 MKRN3 RFC2 ALG1 NUDT5 MT-CO2 EIF3H MX1 POLR2A SMC2 MTMR2 IDH3B ERP29 UQCRC1 KIF1C ITPA IGFBP3 SRSF6 TBK1 SDSL PAK2 DUS3L CYBC1 DENR TCF25 HEBP1 PALMD NFXL1
